Gene lists read by software from the paper's tables and supplementary files (Rummagene). Names were converted to human gene symbols, whatever the organism studied; row order is not kept.

Genes (41): ABCB1, ABCC3, APC, ATF5, BAK1, BCL2, BDH1, BLM, CBR1, CCND2, CDH6, ERBB2, ERBIN, ERCC2, FANCA, FDXR, HMGA2, HMGB1, MAP4K2, MAPT, MCM7, MGMT, MLH1, MSH6, NF2, NME4, PARP1, PCNA, PMS2, RET, SLIT2, TERT, TK1, TNFRSF12A, TSHZ1, UMPS, VAV2, WT1, XPC, XRCC1, YES1
Column: gkl1152.nxml--Gene
Caption: as significance threshold we detected AI in the expression of 41 of the genes (**Table 3**)  Allelic imbalance levels in 13 cell linesABCB1ABCC3APCATF5BAK1BCL2BDH1BLMCBR1CCND2CDH6ERBB2ERBB2IPERCC2FANCAFDXRHMGA2HMGB1MAP4K2MAPTMCM7MGMTMLH1MSH6NF2NME4PARP1PCNAPMS2RETSLIT2TERTTK1TNFRSF12ATSHZ1UMPSVAV2WT1XPCXRCC1YES1

Paper: PMC1865061
